Source: Rummagene, which extracts columns of genes from supplementary tables. Genes are given as human symbols even where the study used another organism, and not in the table's order.

Genes (5): MMP9 MMP2 MMP3 MMP1 MMP14
Column: JIR2020-6670464.nxml--Gene_symbol
Caption: 7 Flex real-time PCR system (Applied Biosystems, USA). The primer sequences are listed in **Table 1**  Primer sequences for real-time PCRnrf2MMP1MMP2MMP3MMP9MMP14β-Actin

Paper: PMC7772017
